Paper: PMC11120103
Source: Rummagene, which extracts columns of genes from supplementary tables. Genes are given as human symbols even where the study used another organism, and not in the table's order.

Column: cancers-16-01856.nxml-Table_2-Markers
Genes (5): AMACR CA9 GATA3 KRT7 MME
